Paper: PMC3930345
Gene lists read by software from the paper's tables and supplementary files (Rummagene). Names were converted to human gene symbols, whatever the organism studied; row order is not kept.

Column: v1.xml-Table_II-Classification
Genes (6): CXCL2 CXCL1 CXCL3 CCL4 CCL3 IL6
